Paper: PMC8074618
Gene lists read by software from the paper's tables and supplementary files (Rummagene). Names were converted to human gene symbols, whatever the organism studied; row order is not kept.

Column: molecules-26-02397.nxml--Unnamed_1
Caption: replicates and 30/31 proteins showed the same trend of regulation in all the conditions (**Table 3**)  Common protein dataset in all NGB-KO comparisons with fold changesGene NameITGA2DYNC1I2FABP5CRABP1PALLDDYNC1H1PLOD2SLC25A1FLNBAHSA1UBL3ECE1RAP2CSEL1LWARSANXA1SEC61A1SOD1PRKCDAPEHAK4PLAACATPSMD2PRKDCPRMT5PRKAR1AABCG2LXNPLS3ACTC1
Genes (30): ACTC1 UBL3 FABP5 RAP2C ITGA2 PLS3 SOD1 PRKAR1A ABCG2 APEH AHSA1 WARS1 PALLD PLOD2 PSMD2 SLC25A1 PRMT5 DYNC1H1 CRABP1 ECE1 LXN SEC61A1 AK4 PRKCD FLNB SEL1L CAT ANXA1 DYNC1I2 PLAA
